Paper: PMC8778714
Source: Rummagene, which extracts columns of genes from supplementary tables. Genes are given as human symbols even where the study used another organism, and not in the table's order.

Column: ijms-23-00849.nxml--Gene_Name
Caption: Assay Design Center” from Roche [60] and intron-spanning primers selected whenever possible (listed in **Table 1**)  Primers for mRNA quantification by qRT-PCRHPRTBRN3AHDAC2CDKN1ASFN
Genes (5): CDKN1A, HDAC2, HPRT1, POU4F1, SFN
